Paper: PMC10740027
Source: Rummagene, which extracts columns of genes from supplementary tables. Genes are given as human symbols even where the study used another organism, and not in the table's order.

Column: 41419_2023_6369_MOESM11_ESM.xlsx-Sheet1-Unnamed_2
Caption: (p < 0.01) (Fig. 1A). The Venn diagrams showed that UBE2O bound to (Table **S8**)  Supplementary Table 8
Genes (296): IMPDH2, SND1, TSLIG3A, H2AC20, MYL9, DDX39B, H2BC21, RPL12, CAPZA1, EFHD2, MYH10, U2AF2, CCT6A, VCL, LDHA, CCT7, YWHAB, MATR3, SRSF1, PLEC, ATIC, PAICS, PSMB4, PSIP1, SPTAN1, MCM3, KPNA2, ENO1, EIF4A1, SFN, ACTR3, RPL8, ANP32E, CAPZB, TCP1, HNRNPM, RPL4, TARS1, PCNA, DDX17, HNRNPUL2, RUVBL2, TMPO, TPM2, ACLY, YWHAZ, PDIA3, RPL23A, HNRNPH3, HSP90AB1, VIM, DBN1, GLUD1, APEX1, HNRNPH2, PPIB, VDAC1, RBMX, EEF2, PSMC1, RAN, VDAC2, ALPI, PTMA, RTCB, SYNCRIP, MYO1E, KPNB1, ATP5F1A, ACTBL2, HNRNPK, STIP1, NME2, PHB1, HNRNPAB, PLS3, HSPA9, TKT, RPL6, IPO5, ARF4, PCBP1, HSPA1A, BSG, PPP2R1A, RPLP2, RPS3A, NPM1, BASP1, AHCY, H4C1, PHB2, RPS18, DNAJB1, TXNDC5, RPS8, SPTBN1, FLNA, PFN1, RPL9, MCM7, CALM3, CPS1, P4HB, CEBPB, GPI, RBBP7, MTHFD1, HSPB1, EEF1B2, PGK1, CCT5, TUBB6, TAGLN2, RPLP0, CSE1L, MPRIP, XRCC5, HSP90B1, H1-2, RPS7, EIF4H, PSMC2, ACTA1, CKAP4, YWHAG, PPP1R12A, DHX9, LGALS1, TPM3, RPS27A, MYO6, RPL10A, IQGAP1, PSMC3, ENO3, H2BC18, CAPZA2, HNRNPC, PSMA2, GANAB, CMPK1, HNRNPR, TMOD3, PSMC6, TRAP1, NAP1L1, RACGAP1, ILF3, MYH9, ACTG1, ELAVL1, ACTR2, HSPA6, NME1, RACK1, PPP1CA, MAGEB2, ALPP, ACTN2, ASS1, GAPDH, RNH1, HADHA, MDH2, HNRNPH1, SSB, UBE2O, TUBA4A, RPLP1, EEF1D, RPS5, HSPA5, PCBP3, SERPINH1, NONO, YWHAE, RPS13, PGAM1, GDI2, DDX3X, PSMB3, MYH14, IFIT3, CBX3, SSRP1, CCT2, HNRNPA0, RPS3, CFL1, TUBAL3, RRM1, HSP90AA1, SFPQ, ANXA1, MYO18A, ACTB, TUBB4B, PRDX6, EEF1A1, CCT8, DDX5, HNRNPDL, RPSA, EIF5A, HNRNPA2B1, MACROH2A1, MSN, YWHAQ, TUFM, RBBP4, LRRFIP2, PRDX4, MYO1B, ATP5F1B, CALR, DDX1, HSPD1, DBT, HNRNPA1, FUS, TPI1, ANXA5, TUBB, AKR1B1, YBX1, SERBP1, PPIA, PDIA6, RPS2, LIMCH1, PCBP2, KHDRBS1, UBA1, CDK1, ACTN1, HNRNPA3, PTBP1, TFRC, FSCN1, DEK, SQSTM1, MYL12B, RPS14, ARF3, BAG2, HNRNPU, RTRAF, LMO7, MYO1C, VCP, TUBA1C, FH, HNRNPD, SPECC1L, SLC3A2, PRDX1, TUBB4A, COPG1, LMNA, TPM4, NUCLEOLIN, HSD17B10, LDHB, ALDOA, PPP1CB, IDH1, HNRNPF, PPA1, ANXA2, TXNRD1, ILF2, RUVBL1, CCT4, CCT3, HNRNPL, EEF1G, PARP1, G3BP2, PSMC5, PABPC1, JUP, PKM, TPM1, PSMD2, C1QBP, FLII, NACA, HSPA8, CANX, MYL6, RPS4X, XRCC6, EIF2AK2, ACTN4, MISP

Column: 41419_2023_6369_MOESM5_ESM.xlsx-Sheet1-Supplementary_Table_2
Caption: Supplementary Table 2
Genes (802): USP30, ZC3HC1, UHRF2, DDB1, RNF43, NSMCE1, RNF150, UBE2Q1, SMURF2, UBE2S, FBXL6, KCTD21, UBE2L6, ERCC8, SIAH2, MARCHF2, NPLOC4, LNX1, EPN3, UBE2R2, FBXO42, USP19, RNF20, RNF8, MAP1LC3C, HECTD1, OTUD4, TRIM51, RACK1, PIAS4, BAG1, UBE2D4, RNF113A, FBXW11, TRIM11, USP47, OTUD6B, PLAA, TRIM62, OTUD5, CUL1, ATG12, UBA3, EP300, RNF135, RNF128, UFSP1, PCGF3, PWP1, CDC34, GAN, WDR59, NUP43, WDR26, USP45, MYLIP, PSEN1, MARCHF10, KLHL41, SENP8, UBQLN1, USP16, TRIM2, USP35, PJA2, BIRC6, UBE2E1, RNF24, PCGF1, ZBTB18, MARCHF7, FBXO30, TOM1L1, BTRC, FBXO27, DTX1, CBLL1, LRRC41, FANCD2, TNIP3, USP49, RNF111, FBXL7, TRIM43, SOCS3, RNF19A, ASB7, RNF170, TBL1XR1, COPS6, FBXO7, UCHL1, CBLC, USP11, NEURL1B, FUS, DDB2, MIDN, OTUD3, ITCH, HERC1, TRIM45, GNB2, HDAC6, IKBKG, UBL7, SDCBP, FBXO33, SPSB2, HGS, WWP1, CORO7, ZFAND5, KLHL22, USP21, GGA1, SUMO3, RBBP7, FBXL4, TRIM39, TRAF7, FAF1, POLH, RNF185, SH3RF1, UBE2N, RNF168, PCGF5, TRIM74, ZRANB3, AUP1, LATS1, HERC2, RNF152, TRAF5, TRIM35, MYSM1, USP32, ASB4, BAP1, HDAC4, RNF213, DTL, USP25, SH3RF3, RNF220, ARIH1, PARD6A, TLE3, TLE1, MDM2, MARK1, WWP2, DTX3, UBQLN4, SLX4, TNFAIP1, RBX1, RNF5, ANKRD13B, PIAS2, RNF141, EPN1, BFAR, FBXO3, GGA2, ZMIZ2, FBXO2, FAN1, PRKCI, MARK4, LRSAM1, ERCC6, UBE2M, RNF187, VPS36, IFIH1, ASB11, TRIM31, FBXW5, ZSWIM2, KLHL12, UBXN4, TRIM25, CDC20, ANAPC4, TAF1D, UCHL3, UBE2U, TRIM46, ANAPC7, UBL4A, FXN, CIAO1, USP5, TRIM40, WDR48, USP18, HERC4, TRIM59, YOD1, VPS18, ZMIZ1, UBLCP1, USP7, UBXN2A, RNF182, RAD18, DCUN1D2, AREL1, USP38, USPL1, RFPL4A, FBXO11, SOCS1, RNF19B, TNIP2, KLHL10, UBR5, UBE2F, MARCHF5, MINDY2, RNF13, TRIM13, SUMO4, REV1, ANAPC10, RNF7, BAG6, AMBRA1, TFG, CDC23, CUL9, KCTD5, NSFL1C, SKIC8, USP2, RNF31, FBXL3, SART1, UBA5, RNF11, TRIM41, FBXL17, MYCBP2, USP44, RNF114, FBXO22, FBXO17, SPRTN, CUL7, BRSK2, USP9Y, HOXB4, ATXN3L, EPS15, DNAJB2, HACE1, UBD, TRIM44, TMF1, PDZRN3, UBTD2, RAB40C, OTUB1, USP48, SENP5, USP39, NSMCE2, BIRC2, ANAPC13, SIAH1, TRIM3, PARD6G, PELI2, SPSB1, SOCS5, WDR5B, RNF208, TRIM28, RNF146, UBE3B, KDM2B, HECTD2, KMT2A, USP3, SH3KBP1, OASL, FBXO32, RNF25, RHOBTB1, UBAP2L, EPS15L1, PPARG, RFFL, UBQLN3, UFC1, VPS41, VHL, DCAF16, RNF38, RNF34, USP27X, NEDD4, KCTD6, UBE2C, RYBP, DTX2, CUL4A, CSTF1, NEDD8, UBR2, MAP1LC3A, E4F1, FBXO8, GRWD1, UBXN8, CBX4, RC3H2, DZIP3, ZNRF1, TRIM21, TRIM73, STUB1, OTUD1, HECTD3, TRIM5, USP4, USP17L5, RHBDD3, CCNF, USP10, KEAP1, TNIP1, CCNB1IP1, TRAF3IP2, UBA6, IRF2BP1, FBXL5, POC1B, TLE2, ASB15, UBASH3A, PEX12, UBE2E2, RCHY1, UBE2E3, TOPORS, PARP11, ESR1, MARCHF1, SOCS6, ANKIB1, UBXN6, KCTD11, DCUN1D5, PELI3, SUMO2, RNF10, ATG3, FBXO6, CUL5, PHRF1, RNF217, UBAC2, MARCHF8, SNRNP40, HECTD4, TNFAIP3, CD2AP, RNF121, CDC16, MED8, CUL2, UBASH3B, TAB3, SPOP, DCAF5, UBE2D1, JOSD2, SYVN1, PRPF19, TRIM9, TRIM56, POLK, ARNT, TRAF2, ANKRD13A, PIAS3, PSEN2, MAP3K2, TRIM15, RANBP2, RASD2, RICTOR, UBE2T, MAP3K1, FZR1, UBE2V2, TRIM33, MIB1, FANCL, SMURF1, USP53, HERPUD1, FBXL14, MAP2K5, MAP3K3, MARK2, OTUD6A, SMU1, RPS27A, TRIM4, SENP7, RLIM, DCAF13, HUWE1, SENP3, FBXO4, RWDD3, TDRD3, NEDD4L, DCAF6, FAF2, TNK2, STC1, RNF130, PPIL2, RNF133, FBXW4, FBXL19, SIK3, FBXL12, SENP6, RNF144A, HLTF, UBAP1, USP13, UBA7, USP26, DCAF1, FBXW10, ZNRF4, GPR75-ASB3, FBXO28, KLHL2, FBXO25, CADPS2, ZNRF3, UBE2J1, IRF2BPL, UBE2D2, RAD23B, PAFAH1B1, AP1G2, SKP2, ASB1, TOLLIP, CRBN, ASB12, ISG15, PDLIM2, TRIM71, COPS5, TRIM54, PSMD4, MIB2, TRIM22, UBE2L3, EED, HERC5, UFD1, ELOC, UBQLN2, USP28, WSB2, UFM1, ANAPC5, USP34, RNF26, RBBP6, USP12, KLHL9, UBE2J2, UCHL5, RNF138, AMPH, MID1, PELI1, PEX2, WDR5, RNF103, CDC27, USP15, MUL1, AIRE, UBOX5, USP33, RNF125, UBE2K, ANAPC2, TRPC4AP, RNF113B, RNF144B, PJA1, TRIM72, SENP2, USP22, PRKN, UBE4B, RNF126, KBTBD13, OTUD7B, KLHL17, NOSIP, UFL1, WDR53, VCP, UBE2Q2, AURKA, HERC3, PPP2CA, RCBTB1, ANKRD13D, KATNB1, EIF3H, BTBD9, NACC1, ARIH2, GGA3, TRIM26, FBXW7, SOCS2, MPND, PSMD7, STAMBPL1, USP51, RHOBTB3, USP8, SOCS4, BIRC7, FBXL2, UBE2I, FEM1B, WSB1, USP43, UBE2A, UBE3C, DCAF10, DTX3L, RIGI, SHARPIN, UBXN1, ATXN3, EIF3F, UBE2G1, WDR82, RNF6, FBXO15, UBE3D, SPSB4, TRIM27, FBXO40, DTX4, UBE2D3, MARCHF3, BRCA1, PARD6B, RNF180, BIN1, TRIM36, RAD23A, NHLRC1, LTN1, SHPRH, ZC3H12A, OSTM1, MSL2, CUL3, CBL, NOD2, AMFR, TRIM32, MARCHF4, USP6, DCUN1D3, ZRANB1, FBXL20, TTC3, USP29, FBH1, DCUN1D1, WDR12, RBBP5, UBXN7, RNF41, FBXO31, HECW1, ATG16L1, USP9X, KLHL40, SPART, MID2, PML, UBE2H, CUL4B, DCAF15, NCF4, FBXW2, RNF115, MARCHF9, UHRF1, UBA1, USP36, DCAF12, KCTD7, RNF216, USP42, G2E3, USP1, UBE3A, LRR1, RHOBTB2, PCGF2, NEURL2, UBE4A, JOSD1, GABARAPL1, ELOB, TRIM17, RNF186, NUB1, NCK2, KLHL20, STAM2, RNF166, KBTBD7, EPN2, RFWD3, CUEDC2, WDTC1, KAT2B, TOM1, ZNRF2, N4BP2, TRIM8, TAF5, MKRN1, KCTD13, PPARA, MINDY3, RNF40, KLHL7, RNF139, ATG10, DCAF11, BARD1, SUMO1, HECW2, FBXO45, UBE2G2, MAP1LC3B, CNOT4, TAB2, DCAF7, RNF2, TRIP12, OTUB2, BRWD1, TRIM47, TSG101, SF3A1, UBR1, VCPIP1, UBA2, MALT1, PCGF6, CDC26, MINDY4, CREBBP, RC3H1, GCH1, TAX1BP1, INPPL1, CBLB, COMMD3-BMI1, USP54, MARK3, RNF181, NLE1, KLHL8, TRIM37, RING1, DNAJC2, FBXO44, AHR, OPTN, ABTB1, MARCHF6, CBLL2, FAAP20, USP17L2, WRNIP1, NAE1, USP24, USP37, UBR4, UBAC1, HERC6, ANAPC1, MGRN1, SIK1, CDCA3, TRAF3, NOD1, TMEM129, TRIM65, MNAT1, STAM, ANAPC11, ZFP91, LCK, WDR76, ASB2, TRIM38, BCL6B, ASB6, UFSP2, TBL1X, SQSTM1, SAE1, DCAF4, UBE2V1, TRIM23, RNF4, DCAF17, PEX10, KLHL42, UBE2W, UBE2B, PHIP, MDM4, USP14, UIMC1, TRAIP, RNF122, FBXW8, COP1, UBAP2, USP40, USP46, TRIM68, NFX1, NBR1, GABARAP, KLHL3, TRIM6-TRIM34, UBXN11, RNFT1, UBE2O, SENP1, RBBP4, TRIM50, CYLD, ING4, MINDY1, ASB9, TRIM6, PIAS1, TRAF6, OTUD7A, PSMD14, KLHL21, RNF123, MARCHF11, KLHL11, UBE2Z, RNF14, CHFR, BRCC3, STAMBP, FBXL15, RBCK1, LATS2, CISH, MAP3K5, KCMF1, RAG1, KMT2B, ASB8, FBXO9, KLHL13, SOCS7, TRIM24, XIAP, RNF167, TRIM63, BIRC3, BRAP, FBXO10, USP20, ING1

Column: 41419_2023_6369_MOESM9_ESM.xlsx-Sheet1-Supplementary_Table_6; 41419_2023_6369_MOESM8_ESM.xlsx-Sheet1-Supplementary_Table_5; 41419_2023_6369_MOESM7_ESM.xlsx-Sheet1-Supplementary_Table_4; 41419_2023_6369_MOESM6_ESM.xlsx-Sheet1-Supplementary_Table_3; 41419_2023_6369_MOESM10_ESM.xlsx-Sheet1-Supplementary_Table_7
Caption: Supplementary Table 6
Genes (251): DTX2, HECTD2, PHIP, TRIM65, PPARG, KLHL7, TRIM24, CDCA3, FBXW10, TRIM17, FBXO32, RNF144A, RNF220, USP39, RNF24, RNF43, CORO7, TRAF5, TRIM3, RFWD3, TRIM45, SOCS2, DNAJB2, BIRC3, ANAPC7, UBAP2, PCGF1, USP22, BIN1, OTUD6B, ANAPC11, NACC1, FBXO9, FBXO31, DCUN1D2, ZBTB18, SPRTN, RNF20, SUMO2, UCHL5, OTUD3, ATG10, DTL, IKBKG, UBOX5, UBE2A, BAG6, KCTD13, RAD18, NSMCE2, FBXL2, TRAF3, SQSTM1, ANAPC4, NPLOC4, TRIM46, MARK1, RNF181, RHOBTB2, USP35, TRIM37, EED, GGA1, TRIM62, GGA2, UHRF1, NEDD8, WDR5, RHBDD3, WSB2, MID1, BCL6B, PRKCI, FBXL19, UBE2M, FBXO2, CUL7, MARCHF3, UFC1, WDR53, FBXW8, TRIM54, CBLL1, TRAF7, WDR76, NOD1, MINDY4, RNF31, RASD2, RNF113A, TRIM59, SAE1, TRIM25, MDM4, TRIM71, MARCHF9, UBE2Q2, SLX4, NEURL2, PPIL2, UBE2Z, DZIP3, SENP1, UBR5, RNF8, NEURL1B, PSMD14, E4F1, UFSP1, NAE1, ANKRD13D, SKP2, USP1, DCAF15, AURKA, JOSD2, RNF152, MARK2, FBXL7, UBL4A, NEDD4L, HDAC4, KLHL22, UBL7, AP1G2, UBD, CDC23, CCNF, COPS6, TRIM31, PCGF2, BIRC7, USP54, TRAIP, UBE2S, SMURF2, DCAF13, WDR12, UIMC1, CHFR, LRR1, SOCS7, EPS15L1, ZMIZ2, MARK4, SPSB2, FBXL6, USP14, RNF216, UBE3D, TRIM36, TRIM32, PSEN2, RBBP7, BARD1, TRIM27, TRIM47, FUS, PELI3, DCUN1D5, USP46, CBX4, UBE2C, PJA1, ESR1, ANKRD13B, UBQLN4, KLHL12, HLTF, NUP43, FBXO45, KLHL17, USP21, DTX3, UCHL1, UBE2I, DCAF4, SMURF1, EIF3H, BAP1, SOCS3, CUL9, CUL4B, UBE2O, TRIM39, ANAPC1, PSMD4, RPS27A, TRIM28, SH3RF3, UBE2T, PIAS3, KMT2B, POLH, COPS5, RBBP4, INPPL1, HGS, NOSIP, TRIM56, NLE1, RBCK1, KCTD6, PML, DNAJC2, USP36, PIAS4, RING1, TAF5, MINDY1, KCTD7, RCBTB1, UBXN11, KLHL13, CDC20, UBAP2L, UBE2Q1, FBXO44, TAF1D, RNF125, GGA3, MYLIP, TRIM40, DTX1, USP27X, BRSK2, KATNB1, RNF213, FBXO27, FANCD2, TRIM50, OTUB2, SHARPIN, NHLRC1, BRCA1, DCAF16, TRIM6, USP49, RNF34, RNF187, SART1, NCK2, KLHL21, TRAF2, ASB6, PARD6G, PEX2, TRIM11, STAMBPL1, TRIM74, STC1
